Paper: PMC6420765 (part 4 of 8)
Gene lists read by software from the paper's tables and supplementary files (Rummagene). Names were converted to human gene symbols, whatever the organism studied; row order is not kept.

Column: 12864_2019_5550_MOESM3_ESM.xlsx-P_D0_vs_D1-Row_names
Caption: expressed genes (DEGs) in polysome-bound RNA fractions (Fig. 2b, data available in Additional file **3**)  Polysome-bound RNA-seq data of comparisons of each sample against the preceding time-point (FDR < 0.05). (XLSX 5476 kb)
Genes (2367): CTDSP1, KIF24, PRR16, MTHFD2, PDZD4, HM13, CETN3, NPC1L1, PYGM, DUS1L, ANXA5, NEK6, ACP2, TNFRSF11B, RIMS3, SLC66A1, CDC14B, MRPL55, ZNF165, ALDOC, DACT3, HPCAL1, AHNAK2, DDX49, OSCP1, ATF3, USP9X, FOXM1, IGIP, WNT8B, PIK3CB, MPDU1, GGPS1, ARPC1A, SH3GL2, TMT1B, CXXC5, LACC1, PRSS12, TP53, OSBP2, ITGA5, JOSD2, STK32A, LYSMD3, GSG1, PITPNM2, IFIT2, UBN2, ZNF358, CSRNP3, CDC42EP2, EGR3, TNFSF10, MELK, LHX4, ELK4, ALOX5, CALD1, RPP25, MGAT5B, SURF2, PDGFA, KCND2, GATA6, NEURL1B, ADAMTS17, PRCP, RHOC, EIF4B, KIAA0040, CDYL, FEZ1, KDM4C, SH3RF2, DAPK3, UPK2, CCSAP, TNFRSF10B, DDR1, RCN1, LIMS2, NDST3, MCC, PRDM14, CRIP2, ACHE, SCN3B, DTYMK, MTX3, TNFSF13, PLEC, ACYP1, SLC25A39, STX1A, ALDH6A1, HLTF, INPP5K, DDB2, TUBE1, RPP30, FAM43A, CPD, SAMD15, DSCAM, INSIG1, NPPB, PAK1, ATM, GFUS, AP5S1, H3C10, JADE2, CRIPTO, RUNDC3B, FLNC, TSHZ3, CAPNS1, RAC2, ZNF285, EXTL3, NOC2L, RAB13, THRB, EMP3, KCNJ8, ITGAL, GLCCI1, ZNF730, EDA2R, RCAN1, ZNF483, SIPA1L3, WDR45, CBFA2T3, LYPLA2, NCOA3, SEZ6L, NEFL, WDR4, CSTF2, RPLP1, PTH1R, PFKM, SAMD4A, XKR4, DPF1, PHEX, NECTIN1, KRT19, KLF6, NEGR1, ARHGEF37, DUSP5, SQLE, DLK1, FCRL5, GSTP1, SPDYE3, SPATA13, SLITRK3, FBXO48, RGL1, VGLL4, BCL9L, GRN, KPNA5, KRT8, AKAP7, CRIPTO3, MYL4, SNRPN, ZIC3, GLB1L3, LCN15, MYBBP1A, ELOVL5, NSUN7, FOLR1, CAST, SUCLG2, TRAF5, CRYGD, SH2D3A, MYC, AOC2, GPBP1L1, BBS2, ADGRG1, ARHGAP40, FLRT1, SMAD4, IL17RE, BTK, SARS1, ITPR3, VAT1L, CCNA1, BTBD19, APH1B, MFSD2B, SERPINB4, OXGR1, ARID3A, RILPL2, SLC6A6, CST2, LINGO2, IPO7, SULF1, PEAR1, MYLK3, CSDC2, EPHB6, RUMY3, SLF2, COLEC12, WFDC2, MPPED2, CGGBP1, C19orf47, SEZ6, LRATD2, RAB36, QPCT, ANXA3, ADGRB1, SUPT6H, MOGAT3, GPATCH2L, BST1, MATCAP2, SUPT20HL2, NKX1-2, ZMAT3, MOB3A, GAS2L3, KIAA1958, KCNJ2, H4C9, ARL17B, POLR3GL, USP28, FAM193A, TMSB15B, HTR7, ITGAX, CAMK2N2, ELAPOR2, SCN9A, GPR143, SPTBN2, KEL, EDN1, SLC4A7, ATF5, TUBA1C, MAPK3, NABP2, WNK4, VWF, DLGAP3, LILRB5, SPATS2L, HRK, BHLHE40, ANGPT1, SCEL, EMILIN2, MATN2, OAS3, FIS1, ZFP14, GPS1, LRRN2, GABBR2, CNR1, ELMO1, VASH2, KRT18, RAB3IP, CHP2, C1GALT1, SPOCK1, SCN4B, TOLLIP, TMEM74B, TOX2, PECAM1, ZNF585A, SH3BGRL3, CLTRN, TFF1, CST1, EDNRB, ITGB1BP2, SHISA3, PKIG, SSTR1, RUMY4, SFXN5, ARHGAP30, ARL5B, ATP5F1E, BTAF1, CCDC122, CD53, FUT1, PDGFB, TTC29, CNTNAP3, MAOA, RNF38, TRIM4, IGSF21, SLC2A13, GIT1, GRM4, GDA, EMC10, TEX15, C9orf40, RPS20, TWIST1, AHCYL2, CFAP46, DNAJB9, TIMM8B, HELLS, FSHR, CHRNA7, CCDC146, ATP6V0E1, SOX3, SLC25A45, ADAT2, PIPOX, NAGLU, NR6A1, PKD1L1, RPRD1A, RNF187, ASXL1, CIZ1, SEMA6B, TBX3, MAGI2, SRGAP3, AKT1S1, WIPI2, INPP5D, ZNF664, MRAP2, H2BC12, KCNE5, CD36, TUBB2A, PPP4R1, PAQR3, ARHGDIB, CADM1, RDM1, ROR2, C2orf69, PNRC1, NRP2, CARD10, TP53I11, SPATA33, MYO5A, CHRNB2, FHDC1, BACE2, RFXANK, MAST4, RRP9, NAA38, PIANP, ALDH1L2, EPPK1, ARHGEF25, DSC3, AKR1C3, TECTA, CEP20, LPO, KLK7, FGB, PCSK9, TPM2, TMEM86A, MEDAG, ITGA9, SAFB2, TVP23C, PSME1, ADAM19, TMSB10, TIE1, RHOT1, NAALAD2, RSPO3, AQP5, SLIRP, RBM42, GBGT1, F2RL2, RNF208, DNAJC6, IL1A, ST8SIA4, BMPR1A, CACNA1E, FOXD1, NTS, TACSTD2, ELOA, NDUFB10, TSNAXIP1, APOA4, YOD1, VN1R1, CKB, STC2, LYSMD4, SYTL2, PSAT1, SDC1, SEPTIN6, INMT, ZNF83, RIN3, NTNG1, GNPTAB, TLE2, DRD3, ARRDC3, APBB3, E2F4, TMEM14B, PIERCE1, TCF24, ASS1, ZNF316, JAM2, COMMD7, PYM1, PLAT, TMPRSS13, CH25H, PHKA1, IL17RD, EEF1A1, LOX, ST8SIA6, APOBEC3B, CTF1, PUS1, TEX261, COL17A1, NIPSNAP2, TMEM177, CYGB, GPR153, SLC5A3, CPLX2, ENY2, SPECC1, GPX8, LEFTY1, ERVH48-1, FGA, FLVCR2, TBC1D9B, ERG, DNAJC22, UQCC5, SH2D3C, LEPR, MYO18B, TERF1, CYB561A3, IGF2R, ENHO, HES3, PYCR3, ALPK3, ZNF407, TNKS, BOLA3, HPS3, UNC79, ANAPC16, C1QTNF2, FGF2, THSD7A, SLC16A14, LBHD1, STARD4, LAD1, SPIB, KDM2B, MYOCD, CDHR3, JPH4, ARHGAP4, TMEM179, CDKL2, CALCA, SGK1, LGALS1, FOXN3, MCOLN2, FOXP2, EIF2S3B, PRKCA, IMPDH2, NPM2, AQP4, KIAA1671, DCPH1, SAMHD1, GADD45GIP1, CPO, FOSL2, PI15, ITGA10, ARID5B, ADGRG7, CHMP1A, GRIA4, EEIG2, BMERB1, TLR3, IFT22, THAP2, GYPC, IL17RC, PAQR8, HABP2, TCEA3, EFCAB6, IQCB1, NOC4L, GSN, CCND2, EIF3D, SLC39A8, ACTN1, PSTK, PRRG1, FAM89A, AIFM3, ADAP1, ZNF775, CSMD1, LMO3, ZNF382, LIMK1, ARHGEF10, NQO1, FES, FCSK, OTOGL, FRMD4A, GREB1L, GAS2L1, RALGPS1, DEPDC4, CXorf38, SUSD5, TNFRSF11A, SF3B4, MORN3, TGFB1, RBM44, NOL6, PCNX3, MRPL11, ABCA1, PRKX, HSD17B4, NMNAT2, C2orf80, DNAJC15, GAMT, MOK, FBP1, LRRN1, TMEM205, PPP1R17, PDLIM1, CFAP251, MIB1, RTL9, C14orf132, SRCAP, BLOC1S1, ANO5, GABRA2, UTS2, INO80E, TTC17, SLC30A2, TCIM, LMNA, BOD1, CFAP92, TDRP, USP18, IZUMO2, ZNF593, RPS27L, HPDL, SSNA1, DAZL, CSRP1, UAP1L1, ABCF3, MFAP4, SLC46A1, PARD6B, LAMP1, AP2M1, ZNF391, ARF3, SOX9, PKDCC, UBE2V1, FURIN, SH3BP5, TRIM17, CARS1, NDUFS4, PHLDA2, EFEMP1, TEAD2, HAS2, EPS15, AFP, TFAP2C, HRC, HPX, SERPINB8, CREM, WNT5B, MICAL2, KMT2D, HCK, FNDC10, SNAP91, GALNT9, STK11IP, ANKRD6, XG, MKX, ARFGAP3, MGARP, ADORA1, MINAR1, EMILIN1, GUCY2C, TGIF2, TMSB15A, CDH8, PCLAF, TOGARAM2, CADPS, TACC3, TXNL4A, PTN, CAMK1, CBR3, LGR4, SHISA6, ATP5F1D, JUP, GRPEL2, GUCY1A2, TSSC4, IL12RB2, RTL5, ABI3, PODXL, BBS9, CCNB1IP1, RGS5, PROK2, SLC6A19, PIH1D2, KLHDC7A, VSTM2B, SPTBN1, LRRC9, CEP170B, STEAP3, GNG2, CRYL1, HPGD, RASGRF2, ASL, SYT1, ASNS, C1orf21, TCEAL7, TMEM245, TOMM5, CACNB4, PHYH, METRN, OAF, LMAN1, SRRT, IER3, FGF10, SUGP2, HAUS6, PTPRN2, MOB1A, DNAH1, CDO1, GBA1, RBM20, ZCCHC18, IFIT3, PIGQ, NFASC, FILIP1, GIPC1, CDH6, C6orf52, AGPAT2, ARMC6, IGFBP5, MFAP5, MMP14, TMUB1, ABLIM3, BTBD6, CLCN7, IDO1, HNF1B, BTN3A3, MAEA, BDKRB2, PPDPF, SWSAP1, DOCK3, BSDC1, ZNF648, LIMD2, LOXHD1, RBPJ, KCP, XPOT, NUTM1, SDSL, PLCB4, BCOR, INHBE, APELA, PCDHB5, MYOF, BEND6, CXXC1, UPK3B, ADGRE5, KLK6, MFSD1, NAGPA, SPATA18, ODC1, ZNF431, NTSR1, WDR6, AURKAIP1, MAP1LC3C, CCDC180, SYCE2, RCSD1, LTA4H, CRYAB, RIMS1, TPRG1L, IL15, NGB, QTRT1, TRIO, APOC1, CAMK1G, RNF125, UCP2, SERP2, SIRT1, FAM20A, CAPN2, VGF, CLPTM1L, PIP5K1C, GNG3, NELL2, BAP1, SLC30A1, PDE8B, NECAP2, SHISA2, LAMB2, SNRNP25, TMEM59L, KCNG3, GJB5, OBI1, RBFOX1, B3GALNT1, LAMP5, CER1, NR3C2, SLC16A12, BCL2L12, ISM2, E4F1, FBXO6, MYORG, CA8, LIG1, NDRG1, DDIT4L, THBD, SMAD5, LDLRAD4, NOAZFP, APBA3, ZC3H4, FJX1, FIG4, WSCD2, SFN, DRAM2, TOMM40, KIAA1191, TMEM68, TK1, APOA1, PLD5, AP5Z1, LRRC3B, GRPR, SELL, CHIC1, RNASET2, LHX1, PPP1R12B, CEMIP, MYCN, ISLR, PTCHD1, SLC26A7, CEP15, RHOH, ADAMTSL1, PRKAA2, RPL35, SLC9B2, VASP, PXN, RGN, CRLF3, RASA2, CCDC141, TRIM22, ANKRD31, RAB7B, JUN, CFAP44, BRAF, TXNRD2, ZBTB44, H1-2, CST4, MASP1, MEX3B, UHRF1, IGBP1, TENT5C, PFN1, MCAM, CENPX, TRIM8, HEPH, ZC3H11A, RBL2, SPTSSB, ACOX2, MAP7D1, CDC42EP1, LPAR3, CANT1, MAPKAP1, TMEM63A, FOXA1, GFPT2, EBNA1BP2, THEM6, MDK, ATP6V1C1, PRKG2, LY6G5C, SLC7A5, DCP2, PSMC4, EIF4A3, TMEM184A, SYT6, ATP8A1, ELOB, UBALD1, ATP6V0D1, FOXA2, EIF5A, FGFBP3, QDPR, F2, FAM171A2, TXNDC17, DDAH2, ELOF1, TMEM109, DUSP8, TRIP6, DIPK1A, PRKAR1B, MCRIP1, ZYG11B, PABIR3, MT1E, HMOX2, CCDC74A, AKR1B10, COMMD4, LIPG, ARHGEF9, TLR4, IGF2BP2, FZD3, C1QTNF6, KIF19, ZDHHC12, BEX1, VPS13C, CCDC71, CD200, UBXN10, GNB2, AMOTL1, MYLIP, PSME3, QKI, AMHR2, TMEM179B, COL13A1, LHFPL6, FUT9, TCEAL9, CADPS2, ST8SIA1, ATP1A2, NIBAN2, PLEK2, RPL39L, G6PC3, SLC35A4, SEPTIN9, PPARA, EGR1, ULBP1, PLP1, RRP36, LPAR6, CRHBP, RELT, TBKBP1, CYP2R1, PTAR1, SNRPC, SNX8, COL4A2, BEND4, JAK3, MDH1B, MOXD1, LAMA4, GLIPR1L1, PLIN3, AP3S2, ZNF512B, CBX5, RPS21, APLNR, USB1, KCNT2, ESYT1, NOP10, TPD52, SLC7A7, TAGLN, COTL1, CTNS, ANXA2, H1-10, LDB3, BORCS6, MAP3K14, WNT9A, KYAT1, EIF4A2, ADGRL4, COL3A1, TMEM170B, POLR3H, ADI1, MLLT3, CDC45, MAPK8IP2, MTFR1, GTF2F1, HIPK1, VLDLR, DPP10, SSBP4, LRRC3, SVIL, NCOA5, CREG2, IDI1, MTF2, COQ4, SH3RF3, ZMIZ2, CTSA, PDLIM7, ATP6V0B, TPK1, PPP1R2, SLC7A11, LSR, HSPBP1, SOX4, GLTP, FTH1, GSDME, PNMA3, WNT3, SLC27A4, ZNF90, FNDC3B, TMEM263, ERICH5, H2AC11, TNNT2, RAB12, NCLN, NFKBID, ACOT7, MEIS2, CCL26, TMEM158, INKA2, GVQW3, MYCBPAP, RPS6KB2, DBN1, NIPSNAP3A, FOXI3, BTN3A2, PRKN, PDE3A, CASQ1, INPP4B, GPR50, RSPO4, CRB3, ALPG, ACSS2, GREM1, TIMP2, MGAT4B, STARD5, CNTN2, ZNF250, CLIC1, KCNIP2, TCTA, RBM46, PDE4B, HES2, MCF2L2, ANPEP, POPDC1, RPS5, CD46, RFX1, ZKSCAN1, HMGA1, LRFN5, ISM1, SERINC5, CD2BP2, NELFCD, CD79B, EIF6, FGF17, TSPAN11, NDST1, RASSF4, FASTK, SLC6A15, MXRA8, R3HCC1, POLI, LAMB3, NUFIP2, UPP1, DOLK, MSANTD4, ZNF121, LEMD1, SYNPR, ATP6V1G1, FOXB1, BDNF, PAG1, MARCKSL1, RPUSD1, MED14, ANKRD18B, ATL3, MATN4, CLCF1, SPRED2, PLPP2, TNFRSF12A, CDKN2B, UGP2, DPYSL3, GFY, FGFR1OP2, HDAC7, CCDC88A, C11orf71, HYCC1, PBX1, EMX1, KATNAL2, RAPGEF5, MYBL2, ATP13A1, HHIPL1, GPSM3, LCORL, CXCL16, TCEAL5, GARIN1B, CLDN9, ABHD16A, CD63, PGAP1, DDX39A, NEU1, ATG2A, USO1, PPP1R14B, CNTN1, ENTPD6, DEGS1, FOXQ1, OSGEPL1, IL2RG, LFNG, CSTB, ACSM3, PRUNE2, LUZP2, DMXL1, CLIC4, TMEM208, SLC43A2, SOX21, IKBKE, S100Z, LRG1, SCAF1, FRMPD4, CREBBP, SYT4, FBXW5, EXOC8, TRHDE, ARID5A, SLC35A1, CDH23, SESN1, SRRM1, MPZL2, ARPC4, PSTPIP2, H4C16, HCFC1, LIPH, RAB9B, PCSK7, GASK1B, UCKL1, LONRF1, OSBPL1A, RASGEF1B, CAV1, C10orf105, STUM, SOX15, ASGR2, RNFT1, COPS7A, UBL3, ZNF488, XYLB, ZMIZ1, ZNF770, ESR2, CCDC57, BRI3, ADRA2A, TRPV2, NDRG4, SINHCAF, WDR90, REM2, AZIN2, CDK6, SCG5, LRRC4, LGALS2, FGF19, PSMA7, ETFA, SALL4, FAT2, NME5, PYGL, FBXL6, CLDN4, TBC1D8B, NES, RBM38, GARNL3, AUP1, DDX17, TMOD1, NAT2, GDAP1, ENPEP, ID1, ZNF493, ZNF334, THOC5, GALNT3, CC2D1B, RASSF10, WASHC4, CSKMT, SLC44A3, TPM1, TAFA4, TIMM13, ANKRD53, GABRB3, SLC38A5, HNRNPA3, BMPER, MYL6B, SUPT5H, OLFM1, FDFT1, SATB2, MEA1, EMC6, ARMCX2, CCDC92, MB, TUBB3, TMC6, ZNF331, SIRT6, GRK3, RPH3AL, TRPC4, EPHA2, PLXNA4, ACOT11, MST1R, KRT80, C19orf53, PRTG, HNRNPM, BTC, USP44, GNL1, ADRM1, PGAP2, SPRY1, AAMP, POLR2L, PDCD1, WDFY1, SFXN4, FARS2, MDGA1, PRRG4, MCOLN3, AP1S2, GREM2, LGI4, SLC25A36, SATB1, SLITRK5, NKAPL, GPX2, SPINK2, MEMO1, SELENOV, PPIL6, HDAC9, MYL7, BICD1, PLCD3, BEX2, PEX10, EBF3, MSI2, AK5, PABPC1L, ADPRHL1, TSC22D4, EXPH5, NR1D2, PAFAH1B3, SMYD2, NOTCH4, FEN1, MYO9B, SLC38A10, PHRF1, H2AX, MGAT4C, COL7A1, GPD1, NME1, SYNDIG1, PCCA, TMEM151A, CNIH2, ABT1, TTLL11, SDC3, QARS1, IGFBP6, SHC3, DENND2B, ITIH5, SP140, MYRIP, KIF26B, ABCA5, LMCD1, TUBA1B, MBLAC1, NMRAL1, USP32, ANKRD33, FAM222A, SCARA3, ARK2C, PITX1, AMDHD1, FSCN1, CALML4, EBI3, LURAP1L, CD55, PKLR, PCYOX1, RELL2, ARHGDIA, GNA15, MEGF11, KIZ, SLC49A3, EIF2S3, CCNG1, AGBL4, TRPC1, TEKT2, TUBA4B, CFAP97, DAGLA, LRP10, OPN1SW, GET3, PLEKHA6, SUDS3, MTTP, APOE, SYDE2, SHMT2, STEAP2, ZC3H6, NACC1, BZW1, TET1, PRKCI, PRRX2, PPM1L, DGKE, DAB2, PANK3, MSMO1, SREBF1, TCF15, LAMTOR1, LHPP, LGALS8, KLHL36, RBM19, ZYG11A, TMEM123, LRAT, GDPD5, MT2A, MACIR, EIF4G1, TSR3, SLC35F3, IRX2, PPM1J, RPL36, HRH3, A1CF, B4GALT7, LGALS12, LASP1, ACAA1, GATA4, ZNF584, FZD6, LRRTM3, GJB1, DLG1, MCM5, IPO4, MAB21L4, DYRK1B, PHC2, IL11, CDK2AP2, SOCS3, ARHGEF16, CLDN7, ICE2, ITGA3, HIF3A, FGF4, ZP3, MTSS2, TPM3, MTA3, PTX3, ZNF548, CR1L, MACROH2A1, ABHD11, SLC2A4RG, KLHL15, RETREG2, ONECUT2, CHGB, SLC2A1, PKD2L1, CFTR, GLYCTK, ZFAND6, PTGES2, ASH2L, TFDP1, ZNF362, PPP1R3F, VSTM1, CYP3A5, SLC16A2, CRLF1, ANXA1, MAN2A1, SLC9A1, SLC2A4, DYM, CCL22, ADGRF3, EDF1, NETO2, KCNF1, PYY, CEP290, ATP1B3, ENDOD1, PDGFRB, SRM, PLA2G12B, PKP1, SPN, MED22, PPP2R3A, SPRN, LPIN1, RRAS2, LRRC75A, DACT1, TM4SF1, ACACA, RNF227, ITPR2, ERBB4, AMOT, PPP1R3C, TMEM170A, VPS18, GFRA2, UBE2G1, ME2, ACTN4, TENM2, TRIM38, MED15, SULT1C4, ELAPOR1, CALHM5, SLC17A7, SEC11C, ANKRD33B, RSPH4A, ZNF142, DUS3L, ZNF76, LCP1, PHYHD1, SYNPO, SPP1, CALCOCO2, SLFN12, RRP7A, IFITM1, C22orf39, SYP, EID3, VWDE, DNAJB14, ORAI2, SLC35H1, CEBPZOS, S1PR1, DPPA5, RABGAP1L, RHOB, SUN2, ST6GALNAC5, RIC8A, SLC25A22, FGFRL1, JADE1, KCNV1, GLMP, CLCA1, SMS, CCR7, PPP1CA, SNCA, DBNL, BAG3, ANOS1, GSDMB, GNPDA1, KBTBD6, RBPMS, KIF1C, GPSM1, UTP14A, BBOF1, DAAM2, TMC8, FOXJ1, FOS, SCAMP5, GPRIN1, KIF6, PRSS22, ZDHHC6, SLC39A5, NHS, UBL7, SPHK1, EGR2, ADGRG2, SOX17, ELAC1, RPL19, CRELD2, CASP8, FEM1B, CLN6, SLC35A5, ADAM23, TMPRSS2, ENC1, BAIAP3, ZWINT, GUK1, SYN1, SLC51A, POLR1A, CYYR1, ZBTB37, COPG2, ZNF652, A2M, ACOT2, PKP3, U2AF2, THBS4, FAT4, NOX4, PROX1, AP2S1, CX3CL1, OCRL, GPR87, C3, CHCHD5, ATPAF1, NME2, SLC38A7, CLTA, TMEM47, SMPD4, SQSTM1, CHRNA9, HSD17B6, TRPV6, TPBGL, MANBA, SLC16A3, UGCG, MIXL1, PGAP6, NUBP2, AMZ1, GCNT2, BCL2L1, HIBADH, PPIC, OGFR, MYL6, HNMT, MYL5, BCAP31, TMPRSS11E, TCP10L, TDRD5, PGBD5, ERMP1, ISX, UBE2QL1, CLSTN3, EZH2, LITAF, BRSK2, AIFM2, CAMK1D, NEBL, TIPARP, SNAPC3, GTSF1, SEMG1, DUSP6, VTN, CEP89, NXPH4, NPTX1, GUCA1B, MT1G, EGFLAM, CLUH, GATA3, MSR1, LARGE2, MYEF2, DAXX, ARHGEF1, KCNAB3, OLFML2A, SCG2, SIVA1, HTRA1, DLGAP1, MEIS1, GYG2, MAP4K3, CD79A, XPO6, PDPN, RAB3IL1, FTL, MMRN2, MAPK10, DNHD1, EME2, CDKL5, MCM2, SYNE3, ATP1B2, SEL1L3, LAT2, ATF4, PSKH1, SMOX, SAMD3, TSPAN31, MOB1B, ARMH4, B4GALT1, STEAP1, ALYREF, ATAD5, LTBR, SP5, SP6, UNC13B, IVNS1ABP, ALOX12, NDNF, ABCB7, LRP3, PTAFR, HACE1, AARD, SP110, RUNDC3A, LGR5, KCNC4, GNA14, ADHFE1, CREB5, FAU, B3GALT1, BRD8, FUOM, ENTPD3, TONSL, EMP1, INAVA, OGFRL1, ABI2, PHLDA1, LYPD5, WDR81, HSD17B10, ISG20, CHEK2, SDF2L1, GPBP1, CLBA1, CNDP2, LRIG3, S100A16, CHCHD2, PES1, CCND1, RASEF, PTPRH, KLF11, EDC4, MCTP1, TSPAN2, MGST2, HYAL3, CCDC169, HGH1, GHRHR, SEC61B, DMTN, SERBP1, ZNF699, PEPD, PCDH8, CD3D, SPATA12, CTSD, DNAJC30, ROBO1, DCTPP1, ZYX, STAG1, TMEM154, ACTL8, CNMD, ZNF160, JAKMIP1, SNAPC4, IL4R, SFPQ, C18orf54, C1QTNF1, DNAJC5, PPM1B, CTSL, GJB4, ATAD3B, BCL7B, UGT8, DIO3, CMBL, PYCR2, BAHCC1, SMARCA4, OGT, CFL1, ABCB8, GPRC5A, REPS2, STX16, CBX6, TP53I3, TNFAIP2, LSAMP, DRD2, NCDN, CD248, CORO1A, SLITRK4, FRY, ANKRD1, ESRRG, URM1, MMP24, SPTBN5, GJC3, SERF2, TIMP1, GNA12, HS3ST3B1, ERF, KIFC3, TMEM151B, AMDHD2, LCP2, SH3GL1, FBXW11, CFDP1, DPY19L2, ARHGAP1, CCN2, IL23A, AMBRA1, GAD1, FARSA, RWDD2B, PLEKHA1, CTBS, GRIN2D, CLPTM1, BEST2, DOK3, ST14, BABAM1, MAPT, SNCAIP, ERBB3, ESPL1, ANKRD52, CRYBA4, DPPA4, GATM, RILP, VANGL1, SEMA3G, CXCL14, GUCY1B1, PSMB10, MCOLN1, NID2, PLA2R1, RRM2B, RNASEL, MICALL1, MMP19, ZFP36L2, TMEM35A, DGCR6L, MUC12, CA11, ARRDC4, FIGN, SEPHS2, PHGDH, PPL, RAMP1, SNF8, USP45, TYRO3, NACAD, CDKN1A, PAPPA, ZFP2, PPFIA4, LDB2, APLN, CHAC1, PHF24, ENG, MYO7A, COQ5, MANSC1, CYRIA, SLC6A16, SLC24A2, DUSP4, EPHB3, TMEM229B, DPPA3, S100B, CCDC120, CRABP2, ABTB1, RAB17, IL32, PCK2, GPR158, MALRD1, CHST9, PHC1, P3H2, TMEM115, FMO5, PLAUR, HMOX1, DGKH, KATNB1, PIGW, GMPR, SLC4A3, ZSWIM8, PPP1R15B, HEXIM1, IFIT1, SCARB2, PFKP, ARHGAP25, PRKCB, C1orf94, UFM1, APOA2, RPL22L1, TMEM222, CLN3, ZDBF2, EDIL3, FAM169A, RIMBP2, DTNA, PRDM1, DKK1, SERPINE1, CDKN2D, GPR55, COL25A1, GNG11, RPL17, LSS, AIG1, TLN1, ZNF281, LRRC8A, CCNE1, GLT1D1, BORCS8, TSKU, CASP3, FGF11, CENATAC, MINDY2, COL9A2, SEMA3D, CHI3L1, CTSE, TMEM94, ZFYVE26, POT1, AFF3, PLAU, BAG1, UBALD2, CCDC110, RAB31, MLF1, BIK, USH1C, HSPA5, SERGEF, IHH, MEIOB, LRRN4, ZNF385D, ACTN3, ABHD17B, BRWD3, TRIM25, PLA2G4C, ZC3H12B, ARHGAP24, MEPCE, MX1, ZNF688, WDR41, DSE, DHTKD1, KLF2, RORC, SZT2, SLC25A18, DGCR2, SPAAR, NRN1, HCAR1, BCAT1, CIRBP, RAI1, GSG1L, PSORS1C2, TUNAR, COMMD9, MLLT1, IFT80, XKR5, SLC38A4, ZBTB21, PLD1, GJB2, PGAM1, TNRC18, THBS1, BEX3, FOXO3B, SAMD8, PLB1, CHGA, GJB3, SYN3, TRDN, DDX56, MYOM1, TOX, PPIB, ZNF512, YARS1, VILL, SDK2, PLAG1, TLR6, CYREN, MSX1, MRGPRF, RXRA, FBLN2, TRRAP, UROD, RESF1, TLDC2, FRMD5, RNF25, H2BC9, UPF1, ZNF335, CCDC80, SLC66A2, ZNHIT2, STAP2, MYMX, SLC1A3, FLVCR1, SLCO2A1, EIF3L, AGTPBP1, IGSF11, KCTD7, DHRS2, PDE1B, AADACL3, GPATCH3, MVB12B, KLK13, ACKR3, NANOG, CYP39A1, ROGDI, PHF19, FAT3, CEACAM1, EPHX4, MT1H, AQP3, ADCY8, AGPAT3, CAPN13, TRIB1, IFI16, CRYBB1, LBH, CMTM3, PELI1, HYAL2, PAK3, ARL4C, EPB41L4B, CLTB, TMEM250, PODN, DCAF17, IRAK1, TRPA1, GTF3C6, HLA-DOA, FGFR2, COL8A1, S100A10, CDH2, ZNF44, LPIN3, PTPN7, TEF, SORBS2, SULT1A2, TRIM47, ADAMTS9, KLK5, ANKRD29, PRODH, GLDN, SIT1, KCNS1, KCTD17, ANTKMT, SHMT1, IL17D, CHML, ADAMTS15, PAWR, SHISA7, GTF3C1, STAT6, NIPSNAP1, RANGAP1, POLR3D, CDC37, ZNF853, TPCN2, NAV3, COMMD5, KIT, ABHD2, VSTM2L, CNIH3, DUSP26, TNNC1, MSRB1, CDC42EP3, USP6, PPIL2, ZDHHC16, SPIN4, GLS, ARHGDIG, DNAH5, ARHGAP42, SOCS4, CHMP6, CUEDC1, ANKRD10, ADRA1A, NIN, NMRK2, SLC6A8, CNPPD1, ACSL5, DACH2, CSPG4, ZBED8, CD33, CALCRL, OVGP1, PLXNA2, NLRC5, MCHR1, MRRF, TEKT3, HEYL, INSM1, BHMT, TGM2, EOMES, MYO1F, OSGEP, H3-5, KBTBD11, AP4M1, PEX26, FAM162B, RIPOR2, STS, RPS15, GALE, STARD8, CHLSN, EVX1, ITPRID1, PGM1, ADAM22, GRB7, THEM4, TXNIP, TBC1D23, C12orf57, NRIP1, MORN2, RPS6KA2, BSN, ATP5ME, S100A11, RBM3, TNS4, P4HA1, GDPD2, EGFL6, GRB10, PRPF19, PARP14, MAFB, HHAT, GATAD2A, VPS28, NAA10, PARP3, RAB33A, S100A6, GALNT17, DENND11, CIMIP5, STMN3, CTCFL, DYRK2, ADARB2, IFRD2, MITF, RFLNB, RASL11B, IP6K1, DTX1, MAPK12, ADA2, ADAM28, CCDC74B, PLXNB2, STYXL2, TMA7B, RND3, ZFHX4, APOB, CDK2AP1, IL2RB, PLAC1, CARD11, OCIAD2, DLK2, FGF1, MAPK13, TROAP, PSD4, KLHL4, HRAS, PTGR3, CAPN6, LRP8, CAVIN3, TNS2, AASS, CXCR4, TRPC5, BARX1, C3orf70, PWWP2A, BMP5, CDHR1, POLR3G, SNRNP48, LPIN2, TRMT11, DNER, ZNF185, C12orf75, TAGLN2, GPR3, TEK, FAN1, ATP2A3, TUBB4B, SIN3B, SEMA6D, FMOD, MGLL, GSTA2, CDK4, RENBP, PSMC3, PDYN, ASB9, NT5DC1, FLT1, ZNRD2, GJA4, EXOSC4, PAQR4, TBC1D9, SPON1, PNMA6A, MRPL21, AEBP2, HERC2, OLIG3, ZDHHC23, TARS1, ANO4, CTXN1, KCNJ6, RRAGC, DYNC2I2, STOM, BCL7C, MKRN1, BRMS1, MFAP3L, COX6B2, NOS2, ECM1, FAM228B, SEPHS1, NDUFB7, TRAPPC2L, CAB39L, MRPL1, SMOC2, IGDCC4, TFPI
